Gene lists read by software from the paper's tables and supplementary files (Rummagene). Names were converted to human gene symbols, whatever the organism studied; row order is not kept.

Genes (8): BRAF DPYD EGFR G6PD KIT KRAS TPMT UGT1A1
Column: gm391.nxml--Gene
Caption: resulted in inclusion of pharmacogenomic information in FDA drug labels are listed in Table **1**  Genetic polymorphisms that are included as pharmacogenomic information in FDA labels for chemotherapeutic agentsIn tumor genomeBRAFKITEGFRKRASIn germline genomeG6PDTPMTUGT1A1DPYD

Paper: PMC3580423
